Paper: PMC9142315
Gene lists read by software from the paper's tables and supplementary files (Rummagene). Names were converted to human gene symbols, whatever the organism studied; row order is not kept.

Column: 1455226.f1.docx-0-Gene
Caption: Primer sequences for mRNAs in RT-PCR analysis used in the present study are provided in the supplementary materials  Click here for additional data file
Genes (6): TIMP1, MMP13, TIMP3, MMP9, MMP2, ROS1
